Paper: PMC11180843
Gene lists read by software from the paper's tables and supplementary files (Rummagene). Names were converted to human gene symbols, whatever the organism studied; row order is not kept.

Column: ALZ-20-4250-s002.docx-1-Nearest_geneb
Genes (64): ABCA1 ABCA7 ACE ADAMTS1 ANK3 ANKH APH1B APP BCKDK BIN1 BLNK CASS4 CD2AP CLNK CLU COX7C CR1 CTSB CTSH DOC2A EED EPDR1 EPHA1 FERMT2 FOXF1 GRN HLA-DQA1 HS3ST5 ICA1 IL34 INPP5D LILRB2 MAF MINDY2 MME MS4A4A MYO15A PLCG2 PLEKHA1 PRDM7 PRKD3 PTK2B RASGEF1C RBCK1 RHOH SCIMP SEC61G SIGLEC11 SLC24A4 SLC2A4RG SNX1 SORL1 SPDYE3 SPI1 SPPL2A TMEM106B TNIP1 TPCN1 TREM2 TSPAN14 TSPOAP1 UNC5CL USP6NL WNT3
